Paper: PMC5483589
Source: Rummagene, which extracts columns of genes from supplementary tables. Genes are given as human symbols even where the study used another organism, and not in the table's order.

Column: Table_3.XLS-Sheet1-from
Caption: Click here for additional data file
Genes (58): ADCY1, ADCY3, ADCY5, ADCY7, ATP6AP2, BCL10, CDK8, CEBPB, CREB1, CSK, CSNK1D, CTSD, CTSZ, DVL1, DVL2, FLNA, FURIN, FZD4, FZD5, GNAI1, GNB1, GNG13, H2BC11, H3-3B, MAPK1, MED30, MME, MYL6, NPAS2, NR3C1, PLCB1, PLCB4, PPARGC1A, PPP3CA, PRKACA, PRKCD, PRKCZ, PSME1, PSME4, RAB11A, RAB11FIP2, RAPGEF3, RASGRP1, ROR2, RPS6KA1, RPS6KA2, SIPA1, SOS1, STX1A, TBL1X, TEAD3, TRPC1, UBE2C, UBE2D1, UBE2E1, VAMP2, WNT11, WNT5A

Column: Table_3.XLS-Sheet1-to
Caption: Click here for additional data file
Genes (47): ABCA1, ACTG2, AGT, AQP2, BCAR1, CCN2, CD36, CEBPB, CREB1, CRY2, CSNK1A1, CYP1A1, DVL1, DVL2, F7, FADS1, FHL2, FZD4, FZD5, GNB1, GNG13, GRHL1, H2BC11, H3-3B, ITGB5, MAPK10, MAPK13, MAPKAPK2, MAPKAPK3, MYL6, NFYC, NPAS2, PER2, PLIN2, PPARGC1A, PPARGC1B, PPP3CA, PRICKLE1, RAC1, RPS6KA1, RPS6KA2, SOS1, STX1A, TPM2, VAMP2, WNT11, WNT5A

Column: Table_4.XLS-Sheet1-Symbol
Caption: Click here for additional data file
Genes (78): ABCC3, AGR2, AHR, ANKHD1-EIF4EBP3, ANKRD10, ANKZF1, ARC, CCDC146, CD96, CDRT4, CIAPIN1, CLK1, CNTNAP3, COL7A1, CPS1, DDX17, DOC2A, EDIL3, F2R, FERMT1, GALNT14, GALNT5, GCOM1, GLB1L2, H1-2, H2AC19, H2BC12, HNRNPA1L3, HOOK3, IDUA, IGIP, IRF2BP2, IRF2BPL, ITGA10, KRABD2, KRT81, LOX, LRP2BP, MMP1, MRC2, MTMR11, NDUFA7, NRP1, PDLIM2, PODXL, POFUT4, PRDM9, PTGFRN, RAB27B, RHOJ, ROR1, RPL36A-HNRNPH2, S100PBP, SEC31B, SEMA3A, SERPINB2, SLC11A1, SLC27A3, SMIM14, SOX4, SPTLC3, STC1, STK17A, STXBP6, TBC1D30, TGFA, TNS1, TPP1, TRIP11, TSC22D1, TUBB2A, TUBB3, UCP2, VSTM1, VSTM2L, WDR72, WWTR1, ZNRD2
